Paper: PMC9647638
Source: Rummagene, which extracts columns of genes from supplementary tables. Genes are given as human symbols even where the study used another organism, and not in the table's order.

Column: mmc1.docx-0-Gene
Caption: Multimedia component 1
Genes (13): GAPDH, ITGA1, ITGA10, ITGA11, ITGA2, ITGA5, ITGA8, ITGAV, ITGB1, ITGB2, ITGB3, TGFBR1, TGFBR2
